Paper: PMC5429240
Gene lists read by software from the paper's tables and supplementary files (Rummagene). Names were converted to human gene symbols, whatever the organism studied; row order is not kept.

Column: main.nxml--Gene_HGNC_Symbol
Caption: 2A-B. CM16 effects on PERK activity, is shown in Fig. 3. The data on **Table 1**  List of genes analyzed for the transcript intensity from the NCI cell line panelEIF2S1EIF2S2EIF2S3EIF2B1EIF2B2EIF2B3EIF2B4EIF2B5EIF4EEIF4EBP1EIF4G1EIF4G2EIF4G3MKNK1MKNK2EIF4A1EIF4A2EIF4A3PDCD4EIF5AEIF5A2EIF5BEIF6EIF1EIF1AXEIF1AYEIF1ADEIF3AEIF3BEIF3HEIF3IEIF3MEIF3EEIF3FEIF2AK3EIF2AK4EIF2AK2EIF2AK1EEF1A1EEF2MTORAKT1AKT2AKT3RPS6KB1RPS6KB2MYCPIK3CAPTENTSC1TSC2TP53RB1PDPK1MAPK1VEGFAHSPA5
Genes (57): AKT1, AKT2, AKT3, EEF1A1, EEF2, EIF1, EIF1AD, EIF1AX, EIF1AY, EIF2AK1, EIF2AK2, EIF2AK3, EIF2AK4, EIF2B1, EIF2B2, EIF2B3, EIF2B4, EIF2B5, EIF2S1, EIF2S2, EIF2S3, EIF3A, EIF3B, EIF3E, EIF3F, EIF3H, EIF3I, EIF3M, EIF4A1, EIF4A2, EIF4A3, EIF4E, EIF4EBP1, EIF4G1, EIF4G2, EIF4G3, EIF5A, EIF5A2, EIF5B, EIF6, HSPA5, MAPK1, MKNK1, MKNK2, MTOR, MYC, PDCD4, PDPK1, PIK3CA, PTEN, RB1, RPS6KB1, RPS6KB2, TP53, TSC1, TSC2, VEGFA
